Paper: PMC9941943
Gene lists read by software from the paper's tables and supplementary files (Rummagene). Names were converted to human gene symbols, whatever the organism studied; row order is not kept.

Column: mmc1.docx-0-Assay_Name
Caption: Multimedia component 1
Genes (11): ACOD1, CCL18, CCL22, CD80, CXCL10, CXCL8, IL10, IL1B, IL6, PPARG, TNF
